Gene lists read by software from the paper's tables and supplementary files (Rummagene). Names were converted to human gene symbols, whatever the organism studied; row order is not kept.

Genes (959): EPDR1 SESN2 HSP90AA1 NPDC1 CNTLN ESPL1 DTD1 CENPU SNRPE TOMM40 NPM1 CFL1 NR2C2AP SLC25A5 NCAPG SFR1 RUSC1 MRPL37 FAM234B RGS6 TMEM273 STEAP3 POLR2H THEM4 SNRPA CTPS1 CCT4 IRAK1BP1 CKAP2L EBNA1BP2 SORD MNMIP1 AUNIP SAPCD2 DESI1 EBI3 SLC27A2 DCUN1D5 MRPL1 RGS10 APEX1 ZNF714 SLC6A9 PC BZW2 TAF9B TPM4 FANCB BOLA3 CCND3 SPRED1 SMS ARHGEF39 MCM8 BIRC5 SLC16A3 SLC19A1 ATAD3A VDAC3 CFAP20DC GMNN HSPD1 SFXN1 AHCY IPO5 PPFIA4 ACOXL SHROOM1 ATXN7L1 CACYBP PPP1R14B TMEM106C AFMID CENPS CEP15 MIS18A DNMT1 NCAPG2 CEP89 FSCN1 LRRC20 ZWINT CISD1 THOC5 DSCC1 MTHFD1L ARL13B CNIH4 FABP5 KIF20A FAM110A TPX2 ALYREF MAD2L1 PHF19 EFCAB11 KIF2A GCAT TFDP1 SORBS2 GRPEL2 PARPBP CYP1B1 COQ3 BBS7 HAAO CAP1 CCNB2 ANXA3 NOP14 TICRR PLK1 LARS1 MYB LCP1 SKA3 SLC7A5 ELOVL6 HAUS4 FANCA TM6SF1 DNAH8 RGS9 DYNC2I2 NHP2 PXMP2 HNRNPAB NCKIPSD BCAT1 TMEM97 TMEM237 HPSE FAM216A FBXW9 PGAM5 MTHFD1 MMP25 SLC29A1 CENPW C9orf40 TWF2 LCK TPRG1 ZNF607 CCDC86 P4HA1 ARPC4 ABCF2 C18orf54 SLC2A9 NCAPD2 PPIA CHAF1A JAKMIP1 XPO1 MSH6 TNFRSF11A HMGCS1 FANCI C4orf46 TP63 COQ2 HMSD STC2 STK38L GZMH ZNF57 DNAAF5 ACYP1 CENPM ZBED2 FNIP2 GPRIN1 MFHAS1 NUF2 DHFR ITK CCNF KLF5 CENPP RAD9B RGL1 CD86 IFT22 LILRB4 RPF2 LMNB1 MOXD1 DEPDC1B TONSL SPACA3 RPGRIP1L CMSS1 ALDOA SLC25A17 FIRRM TRIM46 MTFR2 PRIM1 C17orf58 MYH9 AHSA1 POLE2 DDN LMNB2 DHODH SETMAR PKM GINS1 ENO2 RASGRP4 LDLR GNGT2 HMMR KIF18A ID2 BUB1B GART RRM1 RNF183 ANP32B SOD1 RECQL4 ESYT1 IER3 HSPA2 GBP1 ASCC1 TIMM8A DLG3 RAD18 RAD51 SLC25A10 IFRD2 NCAPD3 BRCA1 ZWILCH RAB33A SKA1 MT1E ZDHHC11 F8 HMGB2 SHMT2 DTL NEK2 CDK2 TRPM2 FAM111B HIGD1A ACAT2 L2HGDH CHAF1B SPC25 XRCC5 MTBP EIF5A2 VDAC1 SNRNP25 RUVBL1 SF3B3 ZYX XRCC2 DPCD HOMER1 ETV4 SLC26A4 RACGAP1 EEF1E1 PLCXD1 CTH SLF1 PKP4 ANAPC1 DGAT2 PDGFRA SH2D2A DHCR7 ARPC1B PGAM1 ITGB1BP1 KCNMA1 CENPE APOL4 NEIL3 C12orf75 STIP1 CENPF CBX3 EMP1 TMEM116 FAAP24 TP53 IPO11 IL2RB CDCA7L CHEK1 LRR1 HACD3 DGKH PPID THOP1 LDHB RHEBL1 MLLT3 ENO1 NPM3 PRR11 MFSD2B MSRB1 PGK1 XTBD1 CLSPN ATP12A GLRX5 GK ARL2 ANP32E FCER1G RPA3 RRM2 RALB ETV5 UNG MREG ZNF470 MELK RIMS3 CEP55 CENPX DNA2 RANBP1 PANK1 TPI1 TRAP1 EPHB1 PBK SHQ1 NUDT8 SPNS3 CCNB1 CCT7 PGD ZNF90 ACOT7 RCC2 POLR2E FAM229B GBE1 PACSIN2 MCMBP UBE2T ACTN1 HK1 TLCD3A VSTM2L IARS1 ITSN1 RMI2 CBX1 HSPE1 LRRCC1 BYSL ACD GRAMD2B IMPA2 WDR3 SKP2 NUDT15 KIF2C IFT56 NUP160 TBC1D31 KPNB1 CENPK COCH PHB1 SPC24 RETREG1 ASL RAD54B RABAC1 TIPIN SQLE WDR62 LYAR ZNF860 TUBA1C CSKMT KIF3C PLAAT2 ADCY1 WDR12 DUT ST3GAL4 KIF23 NLN LAPTM4B STK33 SHMT1 ACTB KIF18B ZNF681 ORC6 GPAT2 RAN CBS NUDC ZNF519 CHAC1 EBP HRAS RNASEH2A BAG2 CENPI BTN1A1 EZH2 STIL CCNE1 SMKR1 CCT3 CHTF18 POP1 DMXL2 TRIT1 ADK CDCA4 MIPEP DMC1 SRPK1 EXO5 PIGX ZNF93 HILPDA E2F1 RUMY2 GALE NME7 BRICD5 DHCR24 LSM6 EIF4A3 SNRPD1 CCNE2 LIG1 RAP1A MT1X HELLS GPI GPR157 HROB OSBPL6 PUS7 CYB5B RPS10 SLC1A5 CIT VANGL1 WRAP53 DTYMK SLC35F3 DPP4 RFC2 FBXO45 LCP2 BMAL2 MTAP MYO1E CPPED1 ITGA2 RFC4 TYMS CIP2A ANKRD13B COPG2 SPIRE1 EXOSC5 CCL17 AHRR THOC3 PRIM2 AK2 SOCS1 STEAP1B NSD2 HSPH1 BCS1L MARK1 ACAA2 TUBB DUSP6 MND1 ATP8B4 ADISSP REXO5 FOXM1 IL21R PSMC3IP BANF1 GINS2 CSE1L VIM NCF2 ACOT4 CCNA2 ZNF85 ESD SLC37A4 CDC45 GCLM TFRC CCDC136 PCNA FARSB GMPS ARHGAP19 DCLRE1B ZNF367 PRKDC STK39 TNFRSF1B PKIA ANKLE1 GINS3 RCC1 NFE2L3 HMGA1 PA2G4 PUM3 MCM7 PSPH TMSB4X TIGIT MPZ PHGDH CCL22 MMS22L TXN GSTCD DIAPH3 BPHL PDCD11 KHDC1 HSP90AB1 TEX30 CBX2 SLC1A1 JPT1 ARL6IP6 RAD54L JPT2 MYO1G CNN2 SUV39H1 LONP1 NABP2 PRMT3 RFC3 DONSON PEX11A SLC7A1 SNRPG SEPTIN11 MCM2 HSPBP1 LRP8 SDHAF4 CDH17 TTC22 MEX3D CACNB1 LDHA UBE2C RTN4 LSM2 GLO1 AICDA CENPQ CCND2 GPATCH4 AURKA FNTB EIF4EBP1 EIF6 CDCA7 USP13 SANBR ARHGAP11A BEX5 MRPS28 CRYZ MORN2 TTLL12 DNAJC6 RFLNB CCT5 KNOP1 KIF11 TRIB3 NUTF2 POLE IMPDH2 PRIMPOL MVD TRAIP TRIP13 NRM NOLC1 TFR2 HEBP1 MRPL13 CASP6 EIF2B2 POLA2 MDH1 MB21D2 SLC12A8 NLE1 AGFG2 SPHK1 BCAS1 GPC1 VLDLR DDIT4 CHRNA5 NDC80 TTC27 PSAT1 ERCC6L WDR18 TMEM14A ANG SPDL1 RRP9 FIGNL1 RBL1 SOX4 SNTB1 NUP107 TBC1D19 PRKAR1B SYT11 MRC2 OIP5 RAD51AP1 MCM5 TIMELESS CENPH LAT2 VSIG10 B3GALNT1 GOT1 HNRNPA2B1 WDHD1 IL32 FSD1L CDKN3 MRPL4 SIGMAR1 CKAP5 NPIPB7 GZMB MT2A LIAS AP1S1 EPB41L2 P4HA2 GPT2 FANCE PRELID2 PSRC1 PCYOX1L HSPA8 HSPB1 MAP4 PAICS MCU NUSAP1 NASP PFDN4 YEATS4 MECR NDC1 H2AX FASN PPP2R3B GON7 UBE2S PFN1 IQGAP3 FUT7 ZNF257 KATNAL1 FEN1 E2F7 SLC7A11 STRIP2 BLM CCDC152 CXCL10 EXO1 MKI67 KCTD12 PINX1 PCK2 ARG2 CKS1B INHBE SCML2 TACC3 EXOSC8 WDR76 SSRP1 ESCO2 PRMT1 LSM4 HYAL3 NCAPH POLR3K TCF19 GARS1 C17orf75 MCUB SPAG5 GALNT14 XYLB RAD1 ACTG1 ZFP69B CSTF2 ASNS KIF15 TTF2 IL2RA BATF3 DOK1 TTK AURKB EME1 MCM6 TRMT5 AP2B1 SLC2A5 CFAP418 MCM10 CDC20 C1QBP MYL9 SIGLEC6 PDCD5 DHRS9 PPM1L CDC7 THNSL1 RECQL DARS2 CPOX RUMY1 HACD4 RFC5 CDIN1 POLD3 TUBB4B WDR54 DCTPP1 BNIP3 KIF5C BRIP1 WDR4 SVIL PKMYT1 LSM11 TUBA1B TIMM21 KIFC1 HADH SGO2 FAM107B NOP16 PFKP PDSS1 MAPKAPK3 GOT2 CDC25A CENPO FAM81A PRDX3 LRP5 MSH2 MTHFD2 BDH1 PRPF19 KIF24 MCM3 PRR5L PLK4 TOX2 RUMY4 TEDC1 DDB2 H2AZ1 POLQ ZNF232 GAR1 HMGN2 CMTM3 PGP RBBP9 NOP56 AIMP2 MAP1B PTCD2 GGCT HHLA2 CD96 HBEGF ATAD2 POGLUT2 SLC43A3 KIF14 ABCB9 SAE1 NEDD4 MSC CLGN ASB2 RAD51C POLD1 TNIK ASF1B ARL6 LOXL3 PPIH ODF2 CRACD POLR3G CDC6 ATP6V0E2 E2F8 SCCPDH FBXO43 SNAPC1 DLGAP5 STMN1 ORC1 RIMKLA CDCA8 MAP3K20 MACROD2 QPCT ATIC MPHOSPH6 TEDC2 FKBP4 CACNB3 CCDC171 CTNNAL1 ZNF823 LRFN4 C21orf58 CENPL POLD2 PAQR4 HAUS1 BIVM PFKFB4 OXCT1 DPYSL2 MYBL2 POC1A RUVBL2 CCDC138 TFB1M PRPS2 EFNB1 AK4 TNFRSF8 PAXIP1 ALOX5AP PSMG1 MCAM TKT VASP ALDH1B1 MCM4 MBOAT2 SMC2 HTATIP2 FAM162A IL4I1 GAPDH SLCO4C1 EMG1 TERT CCDC34 MVK CCNA1 GPN3 FAH PCLAF PTGER2 GINS4 CDT1 CDK4 RFXAP S100A10 TPGS2 SUV39H2 HSDL2 HASPIN SPATA33 PAQR8 PGRMC1 MBD2 PSMD1 CCT6A ARHGAP10 GDAP1 NEFH POLA1 OLA1 CORO1A RMI1 PFAS PERP IPO7 BATF LMCD1 FANCC CEP78 TIMM10 CDCA5 ATAD5 HPRT1 MGST1 CCR5 ZNF726 MRTO4 MEST MIX23 MYORG PPIB MYO1F MRPL39 ALKBH2 HK2 MRPL11 CEP41 TK1 PGAM4 HJURP SOCS2 DKC1 PPM1G ATF5 RFX2 STPG1 NME1 HMOX1
Column: 41375_2021_1234_MOESM6_ESM.xlsx-two-step-up-down-Unnamed_0
Caption: temporal gene expression patterns of human PCD. This analysis identified 8419 genes (Supplementary Table **S3**)  Supplementary Table S3

Genes (966): L2HGDH FIRRM OIP5 NME7 TBC1D31 MYORG PRKDC MEX3D SLC26A4 B3GALNT1 SKA1 GCLM TACC3 ZFP69B STEAP1B TRPM2 ACOT7 SHROOM1 SPATA33 CCT5 GOT1 ODF2 HJURP SCCPDH CPPED1 CENPP CCT3 BTN1A1 COPG2 RAD51AP1 TEX30 ASF1B SMKR1 AURKB EXO1 ESPL1 ARPC1B DDIT4 NCAPG2 MSC ALOX5AP GINS2 BBS7 BATF TTF2 TOMM40 SLC2A9 UBE2S AHRR RHEBL1 SLC29A1 KCNMA1 ESYT1 TMEM237 TNFRSF11A CENPU XTBD1 AP2B1 HSP90AB1 PAXIP1 UBE2C PUS7 TUBB4B STIL STK39 HAUS1 LDLR MGST1 RAN PIGX ACAA2 TMEM106C SLC7A5 SCML2 CEP89 FAM107B RGL1 RCC1 MCM8 NEK2 NPM1 PRIMPOL HSPD1 CTH CEP78 SPC24 GAPDH CCDC138 DMC1 FAM111B WDR54 MYB PRKAR1B DHODH CXCL10 PGD CCNA1 MYH9 PDGFRA VANGL1 EXOSC5 MCM5 QPCT E2F1 HNRNPAB ATAD5 BCS1L TTC22 WDR62 VASP NUDC POLE SLC1A1 ITGA2 RPF2 CENPF CCR5 PBK PGAM1 SNRPA TNFRSF8 GGCT RIMS3 PGP ZBED2 SDHAF4 KATNAL1 AFMID EIF6 EIF4EBP1 GPR157 CCNE1 AK2 STC2 USP13 CACYBP CFAP20DC HK1 MYO1F BRICD5 SNAPC1 ZWILCH MRPL37 SNRPD1 TBC1D19 MRTO4 CHAF1A C12orf75 P4HA2 PPID RAD18 FANCB CDK2 PAQR4 CDC25A CHRNA5 HBEGF GDAP1 CCT6A ACD TRIM46 RUSC1 ALDOA SVIL LMCD1 STK38L GLO1 SSRP1 SLC2A5 HELLS HHLA2 TUBA1B CDK4 RAD51C MCM10 EMG1 MIPEP GK VSTM2L POLQ CCNB1 PLK4 CBX3 EME1 FANCE SKA3 MCAM DDN MT1E CCL22 KNOP1 GINS4 CCND2 AK4 ZNF823 PDSS1 PKMYT1 RPS10 RFC5 CCDC171 DPP4 ARL6IP6 SPHK1 MTBP PSMD1 TFRC DSCC1 POLA2 LSM11 PFKP DKC1 PC ADK CSTF2 RNASEH2A LRR1 THNSL1 EIF2B2 NUP160 PSAT1 RACGAP1 ARL13B RASGRP4 CISD3 HMMR CCDC136 KIF18B SUV39H1 MAD2L1 MCM4 PERP PDCD5 CDC7 KIF11 MCM6 CHEK1 NPDC1 PAICS LRP8 RGS6 PDCD11 CENPQ BRIP1 NCAPD3 STIP1 ENO1 SLC16A3 EBP NUSAP1 NPIPB7 MRPS28 PCYOX1L HAUS4 KIF3C EXOSC8 MTFR2 GPATCH4 PCLAF HADH MRC2 ZDHHC11 GPT2 ARHGAP19 TRAIP RECQL4 SLC7A11 TUBA1C MORN2 MFHAS1 EBNA1BP2 RAP1A POC1A PRDX3 HILPDA TICRR DTYMK LMNB1 FBXO45 TTLL12 CD96 TP63 ZNF607 ZNF93 YEATS4 MSH2 SLC25A5 VDAC3 CENPH TLCD3A TRMT5 SIGLEC6 DMXL2 CTPS1 CYP1B1 MACROD2 RABAC1 BOP1 DEPDC1B PANK1 ZNF714 DIAPH3 MBD2 CCNB2 C17orf58 MT2A SRPK1 DUSP14 BDH1 NCAPH PPP2R3B TXN TTK SETMAR RMI1 MTHFD1 CHAF1B DTD1 SLC43A3 ZWINT GINS1 RAB33A NEIL3 CDCA4 DHFR PLAAT2 PRR5L TK1 DARS2 BANF1 SLC25A10 POLD1 EMP1 MT1X ANKLE1 NEDD4 MPHOSPH6 LIG1 PKM DCLRE1B GLRX5 NUF2 KIF2A FAM81A HSDL2 RECQL MMP25 NUTF2 KCTD12 PFDN4 ENO2 HYAL3 MRPL4 FCER1G SF3B3 AURKA ORC6 XRCC2 RFXAP CDCA7L RTN4 POLR2H WDR4 PUM3 MCMBP VLDLR CCND3 AGFG2 RAD54L GBE1 MCM3 PRIM2 KLHL23 XRCC5 HTATIP2 C1QBP DGKH NOLC1 CEP15 TMSB4X DLG3 MIS18A PEX11A MIX23 AP1S1 MYL9 RAD1 KIFC1 C4orf46 GPN3 CLSPN ARHGEF39 ALKBH2 POLR2E ATAD2 PFAS INHBE BCAS1 ACTN1 ZYX AHCY SORD ATAD3A TM6SF1 PPIA ACTG1 FKBP4 SLC19A1 NPM3 PSMG1 LOXL3 NUDT15 SNRNP25 MARK1 PSMC3IP PCK2 MND1 THEM4 HACD4 MSRB1 PFN1 HMSD HSPE1 PACSIN2 MELK PIK3R6 APOL4 CD86 SNTB1 CIP2A PPFIA4 HIGD1A CDIN1 MYBL2 DUSP6 POLA1 LARS1 BMAL2 IFRD2 BRCA1 CFL1 ID2 KIF5C RUMY3 MFSD2B MLLT3 CKAP5 MTAP FNTB EZH2 STPG1 ARHGAP11A BIVM WRAP53 ACAT2 LRP5 PRR11 UNG BOLA3 TPX2 WDHD1 CCNA2 ZNF85 RAD54B PRELID2 CFAP418 ARPC4 MREG FAM162A IRAK1BP1 CDCA5 PINX1 DONSON NASP ALYREF FNIP2 CCT4 CDKN3 NOP16 CACNB3 ESD SMS JAKMIP1 SPAG5 ESCO2 POLR3K LIAS GNGT2 CTNNAL1 NEFH TKT F8 SOCS1 MVK DNAH8 CCDC34 TFB1M VDAC1 SFXN1 CCDC86 PGAM5 OSBPL6 C18orf54 SORBS2 FBXW9 NCOR2 PSPH GON7 ZNF367 FABP5 MCU CNTLN RFC3 KIF15 GRAMD2B EPHB1 LDHB HSPBP1 FAM110A NUDT8 TWF2 TP53 PARPBP MAP1B ATP12A FSCN1 CSKMT LYAR LDHA CHTF18 IMPDH2 HOMER1 KIF24 RRM1 ZNF519 HK2 TONSL XYLB BNIP3 BPHL EIF4A3 SLC27A2 FOXM1 ATP6V0E2 RALB IFT22 AUNIP TNIK PHF19 MSH6 TRIT1 EFNB1 TMEM97 GSTCD LCP2 HMGA1 C21orf58 COQ3 FBXO43 SFR1 CENPW CYB5B TFDP1 TRIP13 PPM1L KHDC1 MMS22L CORO1A MCM7 BEX5 SKP2 ARG2 SPNS3 SNRPG NSD2 STEAP3 HSP90AA1 TCF19 CLGN LSM2 CISD1 HRAS RUMY1 FARSB CRYZ FIGNL1 MVD HSPA2 MBOAT2 PGK1 HROB SLC6A9 KIF18A CDC6 HASPIN EPOP DDB2 RCC2 ETV4 H2AZ1 GMNN VSIG10 BYSL STK33 RBBP9 MDH1 IARS1 NCF2 SHQ1 RUMY4 ARHGAP10 SANBR HSPH1 ITGB1BP1 FUT7 IQGAP3 TIMM8A MOXD1 KLF5 ZNF257 IPO7 EPDR1 HAAO TADA2A TIMM10 AICDA CCL17 DOK1 LRRC20 FAM234B IER3 PRIM1 ADISSP MRM1 EPB41L2 LONP1 PRMT1 GOT2 MEST NR2C2AP ABCF2 DCUN1D5 MYO1G ATIC SAPCD2 FAM216A GAR1 E2F7 ANAPC1 CKAP2L TEDC2 LRRCC1 E2F8 MB21D2 IL21R XPO1 RGS10 UBE2T SPIRE1 DLGAP5 FANCC HSPB1 RPA3 STMN1 CRACD BAG2 SNRPE CCNE2 SQLE THOC5 POLD3 NCKIPSD ITK CSE1L CAP1 PPIH RFLNB SOD1 TERT ZNF726 TIMELESS VIM POLD2 SLC35F3 COQ2 ZNF681 ACYP1 ST3GAL4 ELOVL6 ETV5 RPGRIP1L TUBB LSM4 SGO2 EIF5A2 NOP56 PGRMC1 PRPS2 CDCA8 SOCS2 GART FSD1L FEN1 PPP1R14B HPRT1 GPAT2 ADCY1 RUVBL1 TAF9B CBX1 NLE1 ZNF860 PTGER2 HMGN2 IL2RA ANKRD13B TPM4 NLN CENPE WDR76 MRPL39 CDT1 CENPM DNAJC6 TPRG1 SAE1 NHP2 PLK1 PLCXD1 MKI67 MTHFD1L CCDC152 SH2D2A RIMKLA DNMT1 RUMY2 SLC37A4 LCP1 CDH17 CACNB1 POP1 NOP14 GPRIN1 SPC25 FAM229B RNF183 MAPKAPK3 LRFN4 ANG NUP107 NDC1 KIF14 PHGDH MAP4 OLA1 HEBP1 SYT11 CENPI JPT1 OXCT1 TTC27 ASB2 TIGIT EXO5 ATP8B4 DHRS9 BLM ANP32E HACD3 CASP6 RUVBL2 PKIA GPC1 TRIB3 TFR2 CPOX ZNF470 SIGMAR1 CENPK P4HA1 RRM2 FANCI CENPO SUV39H2 ATF5 IPO11 SLCO4C1 RBL1 PXMP2 GZMH DUT THOC3 AHSA1 DTL CENPL IPO5 EFCAB11 POLE2 FAH LMNB2 WDR3 MPZ GINS3 DPYSL2 SEPTIN11 TPI1 THOP1 ARL2 APEX1 TMEM14A FAAP24 ACTB CDC20 ASNS KPNB1 EBI3 EEF1E1 BCAT1 MECR SLC7A1 FANCA CEP41 DGAT2 CDCA7 H2AX SPDL1 SLC12A8 ASL ACOXL RAD51 CCNF ERCC6L DESI1 SLC1A5 KIF23 SOX4 SESN2 ANXA3 LSM6 PGAM4 IL4I1 ANP32B LAT2 ORC1 ZNF57 ASCC1 CBX2 BZW2 SMC2 SHMT2 GCAT CMSS1 BATF3 PPIB KIF20A TRAP1 CNN2 GALNT14 TOX2 HNRNPA2B1 MCUB RAD9B CIT RGS9 ARL6 GRPEL2 GPI NCAPD2 TIMM21 RFC4 DNA2 TNFRSF1B SPACA3 HMOX1 HMGB2 HSPA8 RMI2 IFT56 GMPS CNIH4 GBP1 NRM TMEM273 MRPL11 MCM2 PTCD2 CMTM3 RRP9 DNAAF5 PSRC1 AIMP2 LILRB4 UHRF1 CCT7 ACOT4 MTHFD2 BUB1B DHCR24 TEDC1 IMPA2 GZMB LAPTM4B MRPL13 PKP4 TYMS SHMT1 FASN NFE2L3 NDC80 DYNC2I2 S100A10 PPM1G PA2G4 DCTPP1 PCNA WDR18 SLC25A17 PAQR8 RANBP1 COCH WDR12 IL2RB C9orf40 CKS1B HPSE ZNF90 TMEM116 STRIP2 PHB1 MYO19 IL32 ZNF232 SPRED1 NABP2 CHAC1 CEP55 ABCB9 RFC2 DHCR7 NME1 MYO1E PRPF19 NCAPG CDC45 RETREG1 MNMIP1 ITSN1 TPGS2 LCK C17orf75 POGLUT2 ALDH1B1 CBS BIRC5 TIPIN HMGCS1 ATXN7L1 PRMT3 RFX2 SLF1 GALE POLR3G KIF2C MRPL1 DPCD PFKFB4 TAF15
Column: 41375_2021_1234_MOESM6_ESM.xlsx-two-step-up-down-Unnamed_8
Caption: temporal gene expression patterns of human PCD. This analysis identified 8419 genes (Supplementary Table **S3**)  Supplementary Table S3

Genes (500): CNR1 MXRA8 CDNF ZHX2 PLGLB1 PRRT2 POU6F1 BSDC1 SMTNL1 LRRN2 CORO2B TCEANC TP53INP1 TMEM255A IFI44L ZBTB4 ERO1B ZNF793 TRIM74 AMY1A FBXO10 SLC30A4 CSGALNACT1 PIP5KL1 ENC1 SIPA1L3 ARMH1 NSF FCGRT CHMP4A MX2 SIK1 MTCL2 HOMER3 MBNL2 LMNTD2 ZMAT3 RBM44 WHAMM SESN1 TRIM22 GNRH1 DENND5B LOC400499 CYTH4 ZBTB22 CKAP4 MIA3 EML6 ANKRD10 FBXL17 RIMKLB CDK17 FAM209A UBE2QL1 NCOA3 XRN1 CCDC57 GOLGA4 IRAK2 MSI2 RHBDF2 TBC1D9 KIZ CLMN EPSTI1 GGT7 MCL1 SCART1 KLF10 BCL2L11 PSAP TMED4 COL1A1 SEL1L3 LGALS3BP BMPR2 RSPH1 DRC2 NLRP3 IL23A CD244 PNPLA7 CTSF ICAM3 GH1 OPRL1 DDR2 NOL4L PWWP2B THSD1 ARFGEF2 LAPTM4A VSIR UPB1 OSBPL2 ABCA6 MS4A1 C1QTNF6 LAG3 SAT2 CCNP GNMT ZNF418 KCNAB1 IL6ST SAXO4 TAS1R3 MXD4 DORIP1 WDFY1 RGS1 MAML2 GAPT DOP1A AKAP13 ANKRD12 ANGPTL1 ZCCHC24 CXCL8 TPH1 SPARC ITM2B ABCC2 RNF144B CYP2E1 CD79A PCED1A ABCA10 MACO1 DDX60L BRI3 OR52N4 JMJD7-PLA2G4B ULK1 ZNRF2 RUNX1 EVI5 H1-10 LMF1 MIB2 HBA2 P2RX1 RGCC ESR2 KIF13A SLC45A3 PARP14 SERTAD3 MYOM1 EXD3 FOSB BAZ2B PTPRS ATOSA C16orf86 RAP1GAP FBXO39 PLD4 GCNT2 CBFA2T3 RNF103 ATXN1 GOLGA8R GBP4 CAMK2N1 ZBED6 NLGN3 RTL5 HLA-G PINK1 CAPN3 CABP4 ATP6V1G1 PLEKHG7 CAPS TSC1 PHF11 VPREB3 CCDC186 SCIMP CCDC159 KLHL24 FAAH UBL3 GOLGA8Q MST1 RUBCN TRIM73 AFF3 GAL3ST4 DNAJC4 SCML4 YPEL5 HLA-C LTA TNXB FUT3 MTSS2 CRACR2B IFIT5 UNC93B1 PPP1R2 SYNE2 SLC6A16 PGGHG ZNF224 LRP1 DDX60 BRPF3 CFL2 MBD5 ANKHD1-EIF4EBP3 GTF2IRD2B SYTL1 ZSCAN18 MCC RIPK1 POPDC2 C15orf61 CNOT6L SPTBN5 MTHFR CMPK2 ACSM1 TNFRSF10B SEC31B SULT1A3 VMAC HAS3 MAPKAPK2 LRRK1 PLXND1 CCDC200 CARNS1 WDR86 CPEB4 TENT5A GAMT RENBP H2BC21 NOD2 SPTBN2 CTSZ OTUD1 ARG1 TSPAN32 MRNIP ZNF852 ARSI ALPL LASP1NB IL13RA1 MZF1 STARD5 JMY FAAH2 PDCD1 AGRN ZSWIM8 KLHDC1 TTC17 PARP12 UBE2F B4GALT7 SPRY3 HLA-B CSGALNACT2 RALGPS1 MAP3K10 TNR PPP1R9B RREB1 SMIM14 KIFC2 LGALS9 SLC35E2B PARVG FBXO44 FOXO3B UBA7 MYO15B EVI2B MUC20 STRC SPAG4 KLC4 USP18 L3MBTL4 MAP4K3 FCHSD2 MAPK8IP3 TIMP2 SNX30 PLCL2 ZFP36 B3GNT4 BIRC2 DEF8 RIPOR3 COQ10A TNFRSF14 MEF2D PELI1 NUAK2 BACH1 CUBN CDK14 TMEM134 DNAH1 TTC21A JAKMIP3 MARCHF8 TEP1 ERMN MILR1 SSBP2 CTSS CCDC146 ZNF358 TSHZ2 RNF215 MMP17 S1PR2 REPIN1 PHF1 ATM DGKG PFKFB2 CTSW CDKN1B SYNPO ENTPD4 RSAD2 PCMTD1 SLC49A4 SRGAP3 ADAM28 LY9 RNASET2 PTCH2 DLEC1 ATP2A3 HLA-F KCNH2 ABCA7 PLAC9 CHRM4 TCP11L2 MBTPS1 GPER1 SQSTM1 LIN7B TNK2 PLCE1 CTC1 TTC3 TNNT3 SELENOM SLC35D2 HBA1 DAPK2 E2F5 PLAC8 PATL2 TAF4B CLCF1 ALDH2 HLA-E PBXIP1 CACFD1 OSMR REPS2 STX5 TMEM175 FAM209B TOP6BL AREG C1QTNF12 CATSPERG SAMD12 SOCS3 SNN ARHGEF40 N4BP2L1 WHRN FHIP2B SERTAD1 RAPGEF2 USF1 SAT1 IFIH1 PLEKHM1 SEMA4C PLCH2 CR2 CREBRF TMEM150A ID1 BCL6 CTSO SMPD3 EDNRB NECAP1 MORN1 MLXIP YPEL3 NLRP1 RAB30 CRY2 C17orf107 NLRP6 EPHX1 ARRDC3 FAM229A SUCO PRICKLE1 IRF1 ST3GAL5 CALCOCO1 CSRNP1 NIBAN3 GTF2IRD2 ZNF92 XAF1 IL10RA MEGF6 RGS18 WDR81 GABARAP FOXO3 ERGIC1 HELZ2 VAMP2 TNS3 IDUA EIF2AK3 SLC15A2 TCF7L2 AKAP9 CPEB2 KLRF1 JARID2 FBXO2 ARHGAP8 NR1D2 PLAAT4 MED13L FBXO32 IFI44 TOGARAM1 CNDP1 NEB HBP1 SP100 JUN CCDC88A FBXW7 CCDC85C PHYHD1 CASZ1 RASSF6 ADCY4 ABCA9 GTPBP1 LMBRD1 ARHGAP6 PNRC1 ACYP2 L3HYPDH FCGR2A RALGPS2 IRF9 FOS NGLY1 KCNJ11 BTG2 CCDC144A TAGAP TESK2 IL1RN KAT2B MARCHF6 LHX3 ISG20 TNFRSF13C MDK TPRG1L TLE3 PLGLB2 SCARF2 CPED1 AMIGO2 ZNF775 C12orf42 GAB1 RAB15 LAMA5 ADAMTS13 IFIT3
Column: 41375_2021_1234_MOESM6_ESM.xlsx-two-step-down-up-Unnamed_0
Caption: temporal gene expression patterns of human PCD. This analysis identified 8419 genes (Supplementary Table **S3**)  Supplementary Table S3

Genes (502): IRAK2 TOGARAM1 UBE2F CCDC146 BMPR2 RASSF6 CCDC85C CCDC159 JUN MST1 PLAC9 NLRP6 FBXL17 COL1A1 JARID2 ZNF852 GNRH1 KLF10 RBM44 ZBTB4 WDR86 PRRT2 CPEB2 MBNL2 FUT3 CAPS IFIH1 PTPRS SOCS3 EML6 C1QTNF6 TMEM134 OSMR BAZ2B RNF103 ATM PNRC1 ARG1 B3GNT4 UBL3 RREB1 SSBP2 SEL1L3 DDX60L CABP4 EPHX1 SUCO TSPAN32 MBTPS1 PTCH2 CASZ1 FOXO3B YPEL5 MBD5 SRGAP3 SESN1 USP18 LGALS9 LHX3 RNASET2 RNF144B ZNF418 AMY1A SAMD12 CALCOCO1 CORO2B CUBN EIF2AK3 SLC45A3 PELI1 FBXW7 TOP6BL CNR1 ZBTB22 LY9 FCHSD2 GH1 BSDC1 SMPD3 SAT1 VMAC MIB2 RALGPS2 SPRY3 N4BP2L1 PARP14 RAPGEF2 HBA1 H2BC21 PNPLA7 NIBAN3 CTSO CXCL8 RIMKLB LRRN2 DDR2 SLC15A2 FAM209B TNNT3 ZCCHC24 MTSS2 LRRK1 ABCA6 CCDC144A SCML4 RSAD2 BTG2 MXD4 SLC49A4 AFF3 TIMP2 KLHDC1 NECAP1 ICAM3 LMF1 SERTAD1 NLRP1 ISG20 SNX30 UBA7 NATD1 ARFGEF2 CREBRF RIPOR3 SPTBN5 ABCC2 VPREB3 ATXN1 TNR SERTAD3 CDKN1B KCNAB1 ABCA9 HLA-C ARMH1 ACYP2 PARVG TMEM175 SEC31B ANKRD10 ZMAT3 MEGF6 ATOSA WHAMM ANKRD12 C16orf86 ZSCAN18 GTPBP1 C15orf61 C17orf107 VAMP2 ZHX2 PGGHG FBXO39 CLCF1 GABARAP GAL3ST4 TPH1 CAPN3 AREG ADAMTS13 IL10RA PHF1 STRC ACSM1 TMEM150A ST3GAL5 KCNJ11 MTCL2 CTSZ TEP1 NLGN3 PLD4 CATSPERG ERO1B LASP1NB FOS RHBDF2 PLCE1 PRICKLE1 PHYHD1 ESR2 PCED1A CRACR2B CTSS FAM229A FCGR2C PINK1 TNFRSF10B SLC6A16 PLEKHM1 COQ10A H1-10 FAAH2 AKAP13 MYOM1 MARCHF8 IFI44 FCGRT GCNT2 GNMT NOL4L ERGIC1 GOLGA4 RGS1 KIF13A DENND5B BCL6 CRY2 MEF2D RIPK1 ERMN ZNF358 HLA-G UPB1 LAPTM4A TLE3 GOLGA8R PHF11 CARNS1 PLAC8 CSGALNACT1 DAPK2 ARRDC3 ZNF92 USF1 ZBED6 CTC1 CFL2 L3HYPDH C1QTNF12 XAF1 SEMA4C IRF9 CPEB4 POPDC2 SLC35E2B ATP2A3 ALDH2 ATP6V1G1 UNC93B1 WHRN IL23A FBXO2 DGKG P2RX1 PIP5KL1 MXRA8 CCDC88A MORN1 SLC30A4 TNXB HELZ2 IDUA CACFD1 LTA ALPL IL13RA1 CCDC186 ADAM28 PATL2 EDNRB SIK1 LMNTD2 GGT7 CR2 PLGLB2 YPEL3 PCMTD1 ARHGEF40 HAS3 KIZ CDK14 PFKFB2 IL1RN ARHGAP8 IFI44L HBP1 MACO1 TAGAP TCEANC TENT5A NBPF10 TAS1R3 REPS2 TXNIP CSRNP1 NSF DEF8 MCC MSI2 CSGALNACT2 TNFRSF13C IRF1 TTC21A SNN HLA-B TMEM255A CNOT6L DRC2 EPSTI1 FBXO44 CHMP4A GAMT GPER1 CNDP1 BRPF3 MYO15B TRIM73 SYNPO RENBP GAB1 PDCD1 OTUD1 STARD5 RAB15 TCF7L2 OSBPL2 XRN1 MRNIP KLC4 GTF2IRD2B RGS18 VSIR PLCL2 L3MBTL4 TBC1D9 SP100 SMIM14 B4GALT7 TESK2 SPTBN2 CYTH4 DNAH1 MIA3 POU6F1 MILR1 KLHL24 CBFA2T3 CCNP RAB30 CLMN ID1 ENC1 NUAK2 PLXND1 CTSF SIPA1L3 ZNF775 TTC17 ABCA10 FHIP2B WDR81 RNF215 GTF2IRD2 TSC1 CDNF ZNRF2 CHRM4 DNAJC4 TRIM74 TNK2 SYNE2 KLRF1 FBXO10 IFIT3 SULT1A3 AMIGO2 NLRP3 CMPK2 TPRG1L PLEKHG7 CDK17 PLAAT4 LIN7B THSD1 LMBRD1 DLEC1 TRIM22 SPAG4 KAT2B NGLY1 MAP4K3 MMP17 RUBCN E2F5 MX2 KCNH2 IFIT5 EXD3 MZF1 ARSI BRI3 RGCC MT-ND3 LGALS3BP ZSWIM8 JMJD7-PLA2G4B MARCHF6 CD244 PLCH2 ZNF224 CKAP4 CPED1 ITM2B GBP4 FOXO3 FCGR2A MUC20 ARHGAP6 WDFY1 PSAP BIRC2 RALGPS1 TP53INP1 PLGLB1 PWWP2B EVI5 MTHFR LRP1 FAAH CD79A FOSB IL6ST AKAP9 SAT2 MLXIP RUNX1 OPRL1 LAMA5 BCL2L11 RAP1GAP SCIMP ADCY4 ANKHD1-EIF4EBP3 BACH1 MCL1 SYTL1 PPP1R9B ZFP36 TCP11L2 PPP1R2 HLA-E OR52N4 SAXO4 ABCA7 MS4A1 TNS3 SMTNL1 ULK1 ZNF793 TMED4 DOP1A RTL5 ANGPTL1 MDK NEB C12orf42 SLC35D2 HLA-F GAPT CCDC200 LAG3 TTC3 HBA2 PARP12 JMY MAP3K10 FBXO32 FAM209A REPIN1 STX5 AGRN CYP2E1 S1PR2 DDX60 TSHZ2 EVI2B NR1D2 NCOA3 JAKMIP3 HOMER3 MAML2 CCDC57 SPARC TNFRSF14 ENTPD4 SQSTM1 CAMK2N1 CTSW DORIP1 TAF4B NOD2 KIFC2 SCARF2 MED13L GOLGA8Q RSPH1 UBE2QL1 PBXIP1 MAPKAPK2 MAPK8IP3
Column: 41375_2021_1234_MOESM6_ESM.xlsx-two-step-down-up-Unnamed_8
Caption: temporal gene expression patterns of human PCD. This analysis identified 8419 genes (Supplementary Table **S3**)  Supplementary Table S3

Genes (212): HDAC3 SET TP53BP1 SETD9 ZMYM2 DNMT3B HDAC11 EED KAT5 ZMYM6 DNMT3L SRCAP MBD3 SMARCA4 DNMT1 PRDM2 SETD1B NCOA7 HDAC10 KDM1B HDAC1 SETD1A PRMT2 EZH1 MECOM HDAC4 CHD2 HDAC7 KAT7 POGZ KMT5A PHF8 SIRT3 PRDM7 IDH1 INO80 KMT2E KAT2B UHRF1 BRD8 NCOA1 KDM6B PRDM11 MECP2 SETD6 SMARCA1 DUSP1 CHD1 EHMT2 CHD9 NSD1 BRPF1 SETD5 BRD4 PRDM8 KMT2C ZMYM5 RAG2 EP400 KMT2D ZBTB4 CHD6 SETD2 EZH2 PRMT7 KDM4A KDM6A FTO PRDM10 HDAC6 MBD4 KDM2A SETD3 KMT2A SMARCB1 TTF2 KDM3A TAF1 GATAD2B TRRAP TDG HCFC2 SMCHD1 ZBTB33 KAT2A HDAC5 MBD1 SMYD4 SETMAR PRMT9 HELLS NCOA5 PRDM4 SIRT5 CLOCK TET3 PCNA PRMT8 TET2 SIRT7 ZMYM4 KAT6A ZBTB38 KDM4D PRDM6 EYA1 DOT1L GLYATL1 SMARCA5 KDM5B KDM4C MORF4L1 CBX7 APOBEC1 TAF3 SETDB2 SUV39H1 ATRX PRMT5 PRMT3 NCOA3 PPP4R3C SIRT4 BTAF1 NCOA4 SETDB1 PRMT1 KDM1A SETBP1 SIRT1 CHD5 SETD7 ZMYM1 EHMT1 SUZ12 CREBBP PRDM9 SMYD5 PRDM13 CHD7 GATAD2A ALKBH1 HDAC9 ZMYND8 CARM1 CHD3 SIRT6 CTCF IDH2 KMT2B PHF6 MGMT KAT8 CBX5 KDM5C HDAC2 ASH1L PRDM16 KDM3B DHX30 PPP4R3A NCOA2 KDM4B KAT6B RAD54L UTY JMJD1C CHD8 BPTF SMYD2 KMT5B EYA3 DNMT3A SIRT2 ZMYM3 ATXN7 EYA4 SMYD3 CHD4 SUV39H2 SMC1A EYA2 SMYD1 NCOA6 MBD2 NSD2 KDM5A PRDM15 JMJD6 PRDM5 PHF2 PRDM12 SETD4 ERCC6 ALKBH3 KDM5D EP300 MGA ADNP KMT5C HCFC1 PRDM14 GTF3C1 PRDM1 GABRG1 PRMT6 HDAC8 AICDA NIPBL TET1 PPP4R3B KDM2B
Column: 41375_2021_1234_MOESM9_ESM.xlsx-Table_S6_EE_txt-Unnamed_0
Caption: gene expression regulation, we also used a comprehensive list previously reported [23] (Supplementary Table **S6**)  Supplementary Table S6

Paper: PMC8102200 (part 6 of 6)
